Paper: PMC8283002
Gene lists read by software from the paper's tables and supplementary files (Rummagene). Names were converted to human gene symbols, whatever the organism studied; row order is not kept.

Column: fgene-12-637945.nxml--Gene
Caption: in IROD1 (p = 0.008), SIDD (p = 0.001) and MARD (p = 0.0003) (**Table 3**)  Top T2D SNPs nominally associated with IROD2 cluster in individuals with long-term diabetesTCF7L2KCNQ1NOTCH2ADAMTS9ZFAND6PTPRDZFAND3ANKRD55
Genes (8): ADAMTS9 ANKRD55 KCNQ1 NOTCH2 PTPRD TCF7L2 ZFAND3 ZFAND6
